Source: Rummagene, which extracts columns of genes from supplementary tables. Genes are given as human symbols even where the study used another organism, and not in the table's order.

Genes (94): AIF1 ALDH1L1 AQP4 ASCL1 ATP1A2 C1QB CALB2 CD52 CD68 CD79A CD79B CELF4 CNP CNTNAP1 COL20A1 COL4A2 CSF1R CSPG4 CST7 CSTA CXCR4 DLX1 DLX2 EIF1B EMX1 EMX2 EOMES ERBB4 FOXK1 GAD1 GFAP GLS GLUL GRIN1 GRIN2A GRIN2B HBG1 HES1 HMGB2 IGFBP7 IL7R ITGAM LHX6 LYZ MBP MEIS2 MKI67 MOBP MSI1 MSI2 MYRF NDNF NES NEUROD2 NEUROD6 NHLH1 NHLH2 NKG7 OLIG1 OTX2 P2RY12 PAX3 PAX6 PDE4DIP PECAM1 PMP2 PPP1R17 PROM1 PTGDS PTPRC RAMP3 RELN RNF5 S100B SATB2 SFRP1 SLC17A6 SLC17A7 SLCO1C1 SMARCA4 SNAP25 SOX1 SOX2 SOX9 SPARC SST SYBU TCF7 TMEM119 TOP2A TP53I11 UGT8 VIM VWF
Column: 13287_2023_3261_MOESM11_ESM.xlsx-Blad1-Unnamed_1
Caption: of extensive literature searches (for the full list of markers examined, see Additional file **11**)  Additional file 11. Specificity of cell-type markers that were identified on the basis of literature search

Paper: PMC10035191
